Paper: PMC10749195
Gene lists read by software from the paper's tables and supplementary files (Rummagene). Names were converted to human gene symbols, whatever the organism studied; row order is not kept.

Column: Table_1.docx-0-Gene
Caption: regression analysis ( Figure 2B ), and a 20-CCC gene signature was constructed ( **Supplementary Table S1**)  Click here for additional data file
Genes (20): SETMAR BUB1 ZNF207 CDC25C ZW10 BRCA1 MAD2L1 NBN CDK5RAP2 PLK1 CCNB1 RGCC ORC1 CNOT6L MAD1L1 CLOCK CNOT7 CDKN1B BRSK1 CNOT6
